Paper: PMC12579801
Source: Rummagene, which extracts columns of genes from supplementary tables. Genes are given as human symbols even where the study used another organism, and not in the table's order.

Column: IJPS-20-304.nxml-Table_6-Unnamed_0
Genes (11): ATP5PF, F10, F11, F12, F2, F3, F5, F7, F8, F9, HP
